Paper: PMC7922351
Source: Rummagene, which extracts columns of genes from supplementary tables. Genes are given as human symbols even where the study used another organism, and not in the table's order.

Column: jcm-10-00808.nxml--Gene
Caption: **Table 5**  Results of allelic association (adjusted for age, gender, and SE)ResZIC2KCNQ5GJD2CHRNGPRSS56BMP2
Genes (6): BMP2, CHRNG, GJD2, KCNQ5, PRSS56, ZIC2
